Source: Rummagene, which extracts columns of genes from supplementary tables. Genes are given as human symbols even where the study used another organism, and not in the table's order.

Genes (759): MRM2, PTPN9, TBC1D4, WARS1, RILPL2, UBA52, LARP4, ITGA10, DCLRE1C, STARD3NL, APPBP2, ELOA, HENMT1, MAEA, ZNF385A, ARHGAP31, FCER2, LZTR1, AP5S1, TNFAIP3, EIF2B1, ELAC2, ATG3, INO80D, WDR3, LAMP3, NCSTN, PPHLN1, UFD1, RNF115, VPS41, ERO1B, IFTAP, NAA60, TIMM9, WSB2, NUFIP2, DMXL1, TFCP2, NOP16, TPBG, TCHP, PKP1, ARHGAP11A, SCLY, STAT4, DPH2, EIF5B, ACVR1B, MYOZ1, AP4E1, OSTM1, VANGL1, TRA2A, EXTL3, ENTPD1, CD40, SP110, KRT72, STAT3, DCUN1D3, CDC37L1, TRMO, RUVBL1, BPIFB1, PON2, MARK3, E2F3, GABARAP, DRAM1, NUP214, COQ2, NBPF20, TIMM10B, LY6G5C, FCMR, GOLGA3, BAZ2B, ADGRG5, SSBP2, STIP1, RNF150, TRA2B, TPP1, SOCS1, TBC1D8, RAMP1, ANO7, C9orf78, TVP23C, SERPINB8, SDF4, CCDC6, EHMT1, BAG2, IL15, DHCR24, NCBP1, ADAM9, FMNL3, DYRK3, ELL3, STAU1, ANAPC7, FLAD1, LBH, MAX, NIN, UACA, TRAF4, ZNF562, ERAP1, OGFOD1, ATP2A2, HNRNPA0, HERPUD2, FHIP1A, HNRNPR, PF4, ATIC, RTL10, RELB, MOXD1, MAP3K9, TSNAX, DENND5A, IRF2BP1, MTMR6, RANBP1, DDX42, CTBP2, IER3, FAM219A, HEATR1, TPCN2, SERTAD1, FAM43A, MPP3, RLBP1, CYLD, HAPLN3, COMMD6, OLFM2, ARMH3, BICDL1, RUBCNL, PRELP, RAB8B, LTA, BTBD19, KMT2D, TJP2, WRAP73, ANAPC2, SLC25A44, PIKFYVE, CYB561, VPS37B, TRMT1, SYS1, GDAP1, SORT1, ZFP30, GLUL, SGSM3, OR2C1, MYD88, FRMD8, CSF1, PA2G4, P2RX7, FMO4, SLC35A5, TOMM22, ZBTB18, COL9A2, SUPT16H, TCTA, LOXL4, SAMHD1, TERF2IP, PSME3, ZNF326, TMEM127, CTSZ, GNG5, CSRNP2, CILP, PURB, HDAC1, KCNC3, SPHK2, HCN3, PLXNC1, MOB3B, CIAPIN1, M6PR, DEDD2, IRF5, PAK1, GLMP, APH1A, UBE2N, PHB1, UBOX5, SPEN, SGSH, PPIL1, CDX1, PRPF3, AHSA1, RUNDC3A, MED29, TYW3, GBP1, LYRM7, KLC2, FBXO31, WHR1, MRPL35, ACSL5, WDR74, PRKDC, RTP5, PDLIM5, LILRA6, SCAF11, PDAP1, YPEL3, AGPS, CAVIN1, HABP2, PTGR3, SPIB, AQR, GOLM2, TXLNA, TMEM120A, NOP9, HSPE1, TMOD1, ISCU, CREG1, HCAR3, PACS2, GNG11, DDX54, FAM168A, SLC5A6, CNOT1, GPR55, RAB5B, MATN1, ZNF701, TRAPPC6A, HDGFL3, CNNM2, SMAD1, CFL1, KIAA2013, IGSF3, TNFRSF19, TSSK3, RPS27, PSME4, RHOG, PDIA3, SNX11, GAMT, IP6K1, TNRC6A, HNRNPU, SF3A3, ZMAT3, VWA7, SRSF4, PCDHGA9, LARS1, ATG16L1, UBQLN1, ANKRD17, ABHD4, UBE2Z, BIRC6, PIGS, TNFRSF9, PNMA1, AHCTF1, KCTD21, HDGF, APP, CMKLR1, MSANTD2, TAP2, TDRD7, KPNA6, ABCC4, SMC6, NCK2, TMEM169, KLF5, WDR35, POLR3K, GABBR1, ATP5MC3, ATP6V1H, CNEP1R1, USB1, ARMC1, FCHSD1, LAMP1, RBM8A, WFS1, IL4R, IPO13, PPARGC1B, KIF5A, HEXIM1, RAB22A, ETV7, NCR1, CACNG6, NDUFA10, SLCO2A1, PIK3R5, AGAP9, NAPEPLD, ATP5F1E, UBE2D3, TNPO1, KLF2, SENP2, CCDC82, SH3BP5, TMT1A, N4BP2L2, XIRP1, SRSF8, TMX2, SMARCC2, TRAF1, SCO2, METTL2B, TMEM267, UBLCP1, CISD2, TSLIG3B, TEX9, RSU1, TBK1, CSTF3, RRS1, IWS1, GALNT11, PEX11B, UNKL, LCK, RAB5C, CAPNS2, AFG2A, CYSLTR2, PARP3, PIM1, ELOVL1, PLCXD2, RDH13, KRT79, WDR77, CCT6A, CCDC90B, C2orf81, SLC30A9, MRAS, KSR1, HERC2, BZW1, SLC25A22, NDUFA12, SPRTN, RBM15B, SPSB2, ITPKC, CCDC71L, DDA1, LRRC43, DICER1, ENGASE, ABCE1, SEC61A2, TUBB3, TCF7, TAGLN3, ZMIZ2, NFKBIB, TAMM41, DNAAF5, PRELID3B, SESN2, DNAJA1, EIF4G1, CRH, ATP6V0D1, ANP32A, GABARAPL2, AAGAB, AHR, CCDC8, GTF2A2, ANHX, GP1BA, C3AR1, VOPP1, TIMM23, KRT1, EIF3J, HSPA4, PI4KB, APH1B, WDR55, BICD1, HERC1, TPR, RANBP6, CC2D1B, FASTKD3, TECPR2, AKAP11, CYP27B1, ITGAX, TUBB4B, GSDME, HPS6, CD70, TRAPPC10, REEP5, TMEM61, MPEG1, CTNNBIP1, CTPS1, HLA-DQB1, FRMD4A, CCAR1, SLC19A2, MTHFSD, SELENOT, SNX8, CCT2, UBE4B, ZNF582, ZNF146, WDR11, EED, SACS, MED17, MAP2K6, ADAD2, KCNN1, ANXA7, TMEM86B, FAM241A, PLEKHM1, GPAT4, BCAR1, HOXB1, DHX37, CYB561A3, JUNB, RALGAPA2, MX2, NPLOC4, NOXO1, IK, KRT7, USP48, SIRT1, SMPD2, CYP1A2, CCND1, OVGP1, MZF1, TSPAN18, LYSMD3, CYP4V2, NOL8, PEPD, DNAJA4, BPIFA2, CELF2, R3HDM4, SERPINA10, USP47, ANAPC4, TEDC1, CXCR5, SYNJ2BP, MAF1, NRCAM, ATR, CDC123, TUSC2, CIDEA, GLRX5, BMP3, LNPEP, CMTR2, HIVEP1, RNF121, BPIFB2, SPPL2A, GALNT8, DBI, ABCF2, BCL2A1, CTR9, SELP, USP6, ICAM5, DHX16, A1BG, CXCL9, FCRLB, RAP1B, QNG1, SURF2, RBM25, CYRIB, FKRP, LGI2, INA, GOT1, MAPK1IP1L, PCNT, STAT5A, NRDE2, UNC50, CDKN1A, RPH3AL, UTP18, DHX9, MDN1, RFX5, TTYH2, PIK3R1, AREL1, FANCD2OS, CBX8, RUSC2, RCN1, TMEM185B, HSPH1, ATP6V0A2, ZFP36, CBLN3, SLC46A3, NUP133, IMPACT, ACTB, DYNLL1, ERP44, MTMR4, ADAP1, NR2F2, GSX2, TBC1D23, VPS13C, SPATA16, CISD1, KDM1B, TNF, STAT1, HPX, TAC3, ARF4, FEZ1, ZNF175, ECHDC1, PSMD12, CD226, MYO5A, BIN3, SLC4A8, INO80E, LRRFIP2, HSD3B7, ACLY, BAZ1A, PLEKHG6, SLC38A9, MGLL, TMEM131, PPP1R12A, POLQ, ZNF526, RNF19B, IPO7, PNRC2, CCS, SERHL2, PPA2, SLC2A11, MARCKSL1, DUSP23, PRRG2, DHX29, TNIP2, DPH3, HNRNPUL2, CREB3L1, ATXN7L3, POLR3G, ITGAM, ALK, JTB, DR1, VCP, INKA2, KLHL21, RTCB, TTC39C, SERTAD3, KCNN4, RAB4B, CCDC3, DHX57, HSP90AB1, SYNPO, TBC1D9, NDUFS6, ZFYVE26, HOMER1, EHD4, PNRC1, TET3, PIP5KL1, NDUFAF4, SAFB2, SLC38A12, LTB, ARIH2, TSEN34, BLK, NFAT5, DDX52, MRPS30, PSMA5, FBXO6, SP140, UBE2D4, DPP3, SCYL3, NOLC1, PPFIA1, RNF6, ZNF575, SENP1, PSMC6, SELENOI, HLA-DMB, NMUR2, RHBDD2, SLAMF1, NFKBIA, STARD5, IL33R, CEP135, DYNC1I2, HNRNPC, GCNT1, CLIC6, FLVCR2, ABCD3, FSD1L, SEPHS1, DYRK2, SRSF1, SYVN1, MAP3K5, LIN52, PBRM1, CRYZ, DCAF8, SLC7A6, DHRS12, AP1B1, EBI3, SLX4, SEPSECS, PDCD11, JPT1, RPRD2, SLC9A1, LAMTOR4, VGLL2, GXYLT1, MRPL49, BNIP2, RAN, AP4S1, ATP6V0C, SCRIB, GCN1, TPRG1L, ZNF10, MYCL, IPO8, TOR1A, TGM5, SPAG7, HNRNPH3, SAR1A, PRMT5, EIF3A, DGKH, RAB11FIP4, AIRIM, PFDN6, DOLPP1, RAP1A, WDFY4, GPBP1L1, TRIM25, KIF21A, NOMO3, LIAT1, WDR1, NRF1, FAM111A, PTGIR, AKIRIN1, TMEM192, SUSD1, HNRNPF, CD44, LGALS9, ICAM1, TNRC6C, LRRN2, GFM1, WIPI2, TRIM22, ZNF527, DUSP18, GTF2I, CTSC, CRK, CREM, LCE1E, NMT1, PAIP1, ZNRF1, SULT1B1, SRF, BIK, LTBP2, GOLT1B, U2SURP, GALNT7, TRIM14, HPSE
Column: srep37003-s4.xlsx-PDEGs_anthracycline_resistant-gene
Caption: Supplementary Information

Genes (700): IFT122, RBM4B, SNX5, FAF2, EIF2A, CHDH, PARP1, MTSS1, NIF3L1, GNPAT, EPS8L3, DRAM1, PPP1R3B, PLEKHA2, NEU3, KLHDC4, PTTG1, NPHS2, FGD6, NCAPG, FSHB, CERCAM, GBX1, PHF19, RHOB, MSX1, ZFYVE27, FAM111B, DIPK1C, TRMU, MPST, PDK1, MAST1, WDR12, RBKS, WDR4, TK1, FANCM, CCNB1IP1, CAPZA1, ARHGAP11A, CD59, ORC1, CFAP20, LPAR5, TINAGL1, RBP7, MAP3K7CL, SWT1, HACD2, AMZ1, CAMKK2, GUSB, NOS1, ZCCHC24, CARD19, ELOVL6, FGFR4, DPYSL5, ZNF577, ZNF570, TMEM150B, TBC1D7, KCNS1, TSFM, RAB37, TMTC4, DYNLRB1, C1orf54, SESN1, TRIP13, RRM1, ZDHHC20, GTSE1, TOP2A, CCKAR, SGSH, MATK, FKBPL, IQGAP1, TTC36, HNF1A, CPAP, MNMIP1, HDAC9, GRIN2C, GPR171, RAD54L, NSD3, C22orf31, PTMA, GALNT14, MAU2, RFC4, DZIP1L, IGF2BP3, FZD5, ANO7, GPER1, HMGCL, ARHGDIB, CDCA3, TIRAP, NSD2, HDAC11, SEC11A, UROD, USP35, LUZP1, AURKA, HNRNPR, PHGDH, C5orf63, PAG1, PRKD3, TST, EFNA3, RNF214, ZNF106, PPP1R3E, QTRT2, NUSAP1, ORC5, AKR1B1, WDR87, CD96, SLC25A4, COG1, DZANK1, ABHD4, UCHL5, SLC6A7, PTAFR, GPT2, FBXO16, SLC43A1, TMED8, TMEM220, KCNMB4, ZBTB39, PHF10, ZNF319, DHODH, TOP3A, CDCA7L, BNIP3L, PLCG2, ANAPC5, GRM8, FGFRL1, MTRFR, FANCI, ARHGAP27, FAM162A, CD163L1, ANG, SPDL1, GJA3, DNAJC18, ACTR3C, TAF1A, ALKBH8, RNF208, VGLL4, ARPIN, CCNA2, CDK1, LYAR, PPIH, SLFN11, TTLL4, ELP3, TENT4A, RHD, KNTC1, COL5A3, ASB15, COX18, LAIR1, TRABD2A, SPATS1, TEFM, NR4A1, HPCAL1, VARS2, MPC2, TMEM258, POLD3, OXCT1, PRRC2C, CPNE1, EGLN2, HSD17B11, CLMB, EEIG1, ALDH9A1, CASKIN1, CALML4, DNAJB2, DRICH1, PBK, PTH2, MYOZ1, TRERF1, ARSG, SPAG8, ZNF527, GGCT, SLC6A3, CCDC8, SELENOK, SF3B6, HPX, PLS1, KIF22, RAD51C, SAT2, ZMYND8, MAPK3, PPP3CC, SUN5, TCEA3, MAP1LC3A, CCT2, MSH3, ATP6V1G2, LCLAT1, HPF1, LCN15, TAS2R1, SKA2, EZH1, GAB1, GEM, DRC1, MAPDA, LARS2, RETN, LIMS1, CARTPT, TSPAN14, HIVEP2, TBX19, IGLON5, EZR, MRPS31, GLIS2, EIF4E, SUPT3H, INSIG2, BCL2L12, CD3E, SHISA8, TP53I11, HSPD1, WDR5B, SERINC2, CAMK2N2, MAPK14, NFATC1, CBFA2T2, RMND1, DARS2, SLC25A26, AP3S1, EPHX3, PRKCG, RGL4, HDAC1, SPSB3, RPL10L, KRR1, TZMP1, ZSCAN30, WWOX, AKR7A2, MPP3, AQP6, TRIM46, FBXO44, ABITRAM, ARG2, CALCOCO2, LSG1, NKPD1, NAPEPLD, KANK2, SVIP, CYP2A6, RFC2, MSH2, FKBP9, LRRN2, ABRAXAS1, AGO2, HECTD1, CACNA2D2, ASPM, HHLA1, SAPCD2, PHF13, DLL1, PPP2R5A, ZNF775, NSUN6, DUT, B3GALNT1, CENPW, TBL2, ERN1, GALNT17, TSPAN4, ZDHHC2, KMT5A, RASA3, KRT75, KIF25, H2AZ1, SPC25, XYLT2, SMTNL2, GAR1, SDAD1, CXCL17, HS1BP3, CYP2R1, UBTD1, UTP18, COL27A1, HEMK1, TSPAN18, CD276, SPATA7, SMAP1, CACUL1, TSHZ1, SPATA16, FMNL2, PIANP, ATP2B4, MTHFSD, RHBG, NVL, RPL18, NT5M, SCD, ISL2, DIO2, QDPR, BTN2A2, H1-4, DIP2A, OSGEP, NAGS, OPTC, ERCC6L2, HLCS, DHRS1, RANBP1, PPP2CB, SLC39A8, CLDN9, ZNF548, PSTPIP1, PLEKHG4, CSNK1E, ZNF554, GFI1B, MTNAP1, SERPINA5, NCOR2, AKR1C1, CELA3A, HBEGF, SLC25A37, HACD4, REC114, NCR2, FAM149A, ASPHD1, DHX15, ANGEL1, XPR1, ZNF862, GTF2H1, MRPL36, VPS9D1, ICA1, ALX4, CDCP1, PLCH2, LZIC, BIN1, ADGRG3, ING2, SIRT3, NINL, SPATA24, DIO3, CEP152, TRIM47, MYF6, CCM2L, USP28, CACFD1, GSAP, CRYM, TIMM21, GGA2, NT5C1A, MAN1B1, GSTA1, SLC22A12, CSNK2A1, TMEM212, EVA1B, NFRKB, EPOR, SNTB2, MAMSTR, DUSP8, VKORC1, MRAS, DMC1, GDPD3, IGFBP2, NUDT16, RBPMS2, ADSS1, HERPUD1, ZNF33B, TXNDC16, H2AX, LAX1, GNRH2, DCPS, CPM, ATN1, HMGN1, LEAP2, CX3CL1, NHSL3, SLC4A7, KLHL35, PTPN12, BCAS4, HAND2, NCBP2, ANTXR1, RAP1GAP, GALNT18, HOMER1, MPI, FN3K, HAT1, ACP1, CYP2D6, FAM220A, CD52, KRT3, AMZ2, LRRC43, AIP, PKN3, GAS2, MORC2, OR13C4, BLM, ACAA2, SGO2, TNFRSF10C, SUFU, LY6D, CHCHD6, TRMT10B, VILL, NDUFA10, PMFBP1, CCNG1, CDKN3, BOLA2, ABLIM1, NUP37, BPTF, CCDC43, HSPA1L, SELENOH, SYK, ARCN1, RIF1, IWS1, ANKRD36B, MRPL48, SMN1, CBX2, L2HGDH, PIGL, SLC38A1, SLC2A8, CSE1L, KCNK6, NOS1AP, ARL10, CDKN1B, SDC1, LRIF1, PARD3, SRSF5, CAV3, PAIP2, SLC25A13, YPEL3, LRRCC1, SGPP1, TEX19, SLC25A42, KRTAP1-3, GLTPD2, SPAG4, STC2, TXNDC2, C1orf115, PF4, SCAPER, ZNF532, GOLM1, AMOTL1, ITGA7, THRAP3, NOBOX, ZNF836, PAPLN, SLC5A2, GDI2, KIAA0586, SUSD3, TPR, SUZ12, RPS12, APOBEC2, PRG2, IPO9, SLC25A36, ASB10, UQCC3, FKBP14, BIRC7, MAP3K1, MEIS2, SNRNP25, C18orf54, CYP46A1, KLHDC2, BTD, PAX8, ZGRF1, NOAZFP, DDIAS, SPTBN5, SPRR4, NLRC5, CABP1, VAT1, DNAH3, RPL15, KRABD2, LGALS13, PARD6A, INF2, FAM117A, MRM3, PIMREG, EXOG, PAPSS2, PKDCC, TM4SF5, LHFPL4, CDIP1, OSBPL2, BCCIP, SYPL2, TSPAN1, LRRC36, VWA7, NELL2, KYAT1, CEP295, GABARAP, MED20, CD28, TCEA2, DPY19L1, PODXL2, PYGM, F7, VRK1, GH1, GHRL, ZWILCH, IDI2, MEFV, CACNG3, TCP11L1, COL23A1, GFM2, ULK4, LINGO3, ABCD4, MCM6, CACNB3, TUBA4A, SLCO4A1, RIOX2, VIPR1, NUP107, HOXC13, FGGY, ALAD, RARG, RPF2, PRELID2, ITGB2, SLC16A7, RBIS, UBE2T, UBN1, SLC35E1, MMP17, TGM2, WNT9B, FLT1, AURKB, WDR90, FAM178B, PPP1R13L, METRN, ATG3, SMOC1, DHX9, PRR22, LMNTD1, RHOU, C1orf52, MTAP, ANAPC11, ASCL3, TMEM135, PDE8A, RTBDN, BUB1B, HEXB, KIZ, MYH14, NPRL2, DLST, UBE2QL1, CYP4F2, FHIP1A, PLEKHA8, DIXDC1, CARD9, MRPS18C, FAM229A, SMYD3, ROCK1, CA4, CYTIP, RPS21, ZBTB12, PIF1, SSTR4, FUT6, MYOD1, RAB32, RNF149, DHFR, RBL1, EXO5, ZNF445, NUDT1, TUBA4B, ME3, MAP3K13, PSMA7, TBCA, INTS10, DNPH1, SBNO1, INSR, DEFA6, GMFG, COXFA4L2, ADCY5, SLC31A1, KCTD12, ODF1, PER1, RAB6A, RNF130, SLC22A14
Column: srep37003-s4.xlsx-PDEGs_anthracycline_sensitive-gene
Caption: Supplementary Information

Genes (656): GAMT, ATG16L2, ADAM20, DNPH1, IL18R1, NBAS, KCNJ14, SMPD3, SH3RF1, TSPAN12, SHARPIN, NIPAL2, ENPP4, SHOX2, RPL22, TRIM45, PAX7, FAM162A, OSER1, TLR2, HLA-DRA, C19orf53, SLC6A19, AKR1A1, DPYSL4, SYNGR2, IL4R, NOPCHAP1, RNPEP, SPATA3, CPNE1, DNAJC22, PKIG, SH3PXD2B, PPFIA3, CTNNB1, ADORA2B, TGM2, ZFAT, HADHA, SLC13A3, DAGLA, GPT, CYP26B1, AIG1, TMEM205, ZBTB46, AFDN, GPR137, NR2F2, TMEM256, MAPK11, SPTBN1, CCR7, SPRED3, RILPL2, PACSIN3, RPL36, F2, SYS1, LNX1, NADK, RAB11FIP5, DENND5A, TBXA2R, ASPNAT, ICOSLG, CCDC13, PPM1J, SPPL3, CD40, NCKIPSD, DUOXA1, BRF1, OR12D2, UBL7, LHX2, OR8B8, CA9, CLPP, TMEM106A, KLHDC3, TMEM217, KCNA10, NDUFB8, CCDC85A, PACS2, PFDN5, DMWD, NCOR2, PEA15, TUG1, NIT2, CSRNP2, PTAFR, CHST5, COMMD6, RPL3, PON2, BACE1, ZNF527, CPXM2, GLP1R, COX5B, PCYT2, LIF, GPX4, SAG, CRYL1, TMEM42, SYT17, CORO1C, KDM3B, SSTR2, LRMDA, MGRN1, TRERF1, COL7A1, TMEM239, NOB1, KLK15, ITIH1, LAIR1, FMOD, NTSR1, MESP1, MRPS18A, MUC3A, DENND1A, SPTB, CLDN16, CACNA1I, BLOC1S1, POU6F1, DTX1, SPATA46, VSTM4, GSTO1, CZIB, GBP4, MMP14, IL7, KRT76, SYPL1, SUMO2, MAZ, DLGAP4, NDUFA13, EEF1D, KRT83, LDLRAD4, TNFRSF13B, NCBP2, SCARB1, RPL29, NCS1, ATP2C2, SNX29, WDR27, TFPT, C8B, ADA, CRMP1, TMPRSS6, PFKFB4, VPS37D, RIPK4, ENGASE, EFNA5, MYL10, NUB1, COMMD4, CXCL16, NEDD4L, ERP29, HSPA4L, WNT7B, DOK7, GAL3ST4, MIOX, DOHH, KCNG1, CHLSN, CREB3L1, NPM2, NTHL1, DMPK, TMEM106B, TNK1, CDC42EP4, CRB3, GIGYF1, DUSP15, TCEA2, SNORC, IL17RC, KLHL3, CD52, BATF, ID2, ECH1, FAM20C, UNC5B, TIGD5, METTL26, C4BPB, B4GALNT3, LCE1B, FBN1, LRP6, TSPAN33, ZNF221, CDR2L, ADCY4, RAD52, SH3GL1, ITPR1, THY1, FBXW12, SLC9A5, HAAO, PIGS, ARHGAP10, OTUB1, PPP1R10, SDK2, ARHGAP12, RASL11A, FHOD3, ANKZF1, C1orf74, BTBD9, CLEC16A, WDR48, ALOX5AP, SGF29, NFIX, RNF181, APCDD1L, AAGAB, CALHM5, CD4, TOM1, OSGIN1, TSPAN3, ITPKB, ARPC1A, ALX3, RNF43, ZNF672, CCDC71, TOP1MT, NDUFA11, PSMB10, NRCAM, TRABD2A, SACK1A, ARSK, DLL3, CYB5A, LNPEP, TNFRSF1A, BCL6B, CD248, MARCO, CTTNBP2NL, UBA52, ENC1, GJC1, SARDH, ZNF740, GYPC, YBEY, NOTUM, ELOB, IL6ST, JAGN1, COQ8B, AP2S1, TMEM131L, SLC22A3, BMP7, LRRC37A2, GNB5, KCNIP3, SHBG, PIKFYVE, POLR2J, LDAF1, FAM222B, CMTM3, EPDR1, PHGR1, PODN, TSPAN16, DMXL2, ZDHHC14, DMAC2, ADARB1, SINHCAF, ZNF641, SIRPD, COX8A, CSTB, COX6C, CHMP2A, CSNK2B, BTNL9, HS3ST1, AIRE, THRA, WIPF3, C19orf84, SPAG7, SLC45A1, LENG1, SPSB2, DIP2B, TRAPPC6A, DNASE1L3, CSTPP1, RGS14, HLA-DPA1, SUSD3, COX6A1, SZRD1, TNFRSF10D, FABP3, CXXC4, POMT2, FAAP20, PTCH2, NLRP8, ZNF358, RGS10, MYL6B, ADAMTS12, DTX4, TMED8, KCTD19, ZXDC, NDUFA10, ARF5, ELFN1, PLAC8, PLA2G12B, SLC11A1, TDRD10, PBX2, CCDC33, PPP4C, EPHB1, B3GNT4, ARFGAP2, CBLC, DNAJC30, ALPK1, CNTN2, PRX, VKORC1, TLCD5, ITGB3, IL21R, SCAND1, HGSNAT, POLL, C2, WDR81, CAMSAP3, FGFBP1, MAP3K5, CCDC71L, FBP1, ACTA1, MARCKSL1, MIF, PYCARD, AKR7A3, EVPLL, SPATS1, ACHE, ALAS1, NFKBIZ, NR4A1, TREML2, SPG21, CHCHD5, TPSAB1, MAGEF1, BSG, PRDX5, DPP4, LIMK1, PLCL2, PYY, COPZ2, PKN1, TGM3, C2orf42, NTRK3, NHSL1, HHLA1, GLB1L, MTFP1, FZD4, BCL7C, ARL4D, IHH, LRP1, EEPD1, MAPT, SNX17, NFAM1, LYNX1, FLNB, SLC25A48, SNX8, PRKCD, PEX26, MSANTD2, TSSK6, PDGFRB, LOXL2, PILRA, LTBR, LRFN4, CHST2, AP3M2, SUGCT, GLI1, VPS39, ING1, CIMIP2A, TAF10, TMEM101, DAAM1, CORO7, CIMAP1D, WWTR1, ATP5MF, MAML2, CCDC85B, LENG9, FRMD4A, NGRN, SPR, ANGPTL2, MORF4L1, AKAP8L, LY86, SCGN, CASZ1, IPO13, PROC, NR2F6, AIPL1, ZMAT3, NPAS4, PAQR7, EMB, RPL12, ARHGAP17, MOK, GP9, CDK5, NIBAN2, MYL3, INPP5J, NDUFA12, CARD14, RRAGC, NECTIN4, CIAO2B, ABCG4, EVPL, ANTXR1, SNAPC2, COG4, LARGE2, GNAT1, TESPA1, AGAP9, ATP8B1, SIGLEC7, GRIN3B, HAGHL, SNPH, TREX1, DBI, TMEM8B, BBX, WNT6, KCNMB1, LUZP1, ESS2, POMT1, ROBO1, B9D2, ALKBH7, TNFRSF10A, MAP3K12, RDH12, FAM131A, XAB2, SPATA13, ICAM3, CLIP3, DSC2, LRRC37A3, TRAPPC1, IQSEC1, PSMG4, PRM3, TINCR, DOCK10, ST3GAL5, SLX9, MIB1, SOCS1, TRIM3, BCL2A1, COMMD1, PIP5K1C, NECTIN2, PIGZ, RALGAPA2, IGFBP4, KRT38, TNFSF4, KLHL9, PLB1, DHPS, DYRK1B, KDM8, LRRC4, VSIG2, TCF7, NFKBIL1, SMIM26, FCER2, FPR1, BMP3, CERS4, CST3, C12orf57, PSD2, NDUFA3, WSCD2, WDFY2, TRAPPC5, RBM12B, AOAH, BTBD19, OLFML2A, FAM153A, CDC37L1, SLC39A5, TUBG1, ZFYVE26, EMID1, CMKLR1, RAB38, PIK3CD, CD300A, MED21, PGLS, BAZ2B, DPYSL2, PSMD4, PNKD, LY6G6C, GSE1, TNFRSF4, SLC25A29, NAALADL1, CAMK1D, IL1R1, TMEM92, UST, CCDC28B, TYRO3, PTTG1IP, VAMP8, GTF2H5, CNR2, KCNC3, ZNF875, INF2, CPNE3, SIPA1L1, RORC, SNAPIN, SSH1, CPNE7, TEAD3, NCKAP5L, NDUFA2, GAS2L1, GFER, TMEM38A, EPB41L5, EFNA1, ARL2, VGF, OR51I2, RAMP1, HP, UBE2Z, AP5S1, PRR7, DRAM2, MACO1, SLAMF1, CHST13, MUC13, OST4, TTC9C, EIF3G, CD44, COX14, SMIM5, TIMM10B, COG8, PODNL1, RTCB, OPRL1, TNKS, ZNF490, MRPL17, NDUFAF3, STAT5B, ADGRL1, TPI1, PRRT2, FNDC10, CACNG4, CD24, PLXNB2, GEMIN7, TMEM59L, SLC60A1, EHD3, CAMK2N2, PLD1, PPP2R1A, HSD11B1L, DYNC2I1, UBQLNL, SIGLEC5, TRMT112, WNT10A, PIH1D1, GADD45B, MRPL12, CMTM7, NACC2
Column: srep37003-s4.xlsx-PDEGs_taxane_resistant-gene
Caption: Supplementary Information

Genes (741): VPS54, DDHD1, SPCS2, GFM2, PRMT1, PLPP5, SLC6A6, ALDH5A1, COG3, ZSCAN5A, NIP7, CEP120, LEF1, WDR7, KLHDC4, MAN1A2, SLC30A7, JUN, FAM217B, SLC7A5, HSP90B1, SLC25A26, MON1B, RLIG1, RGCC, DDX19A, UBA5, ELMOD2, ENTPD4, POLR3GL, FAM53B, ACP2, CHUK, ROCK2, USP24, RPAP3, CLPB, YTHDC2, DGKE, FBXO28, STPG1, ANKRD37, RANBP9, FHIP2A, TAF3, TM9SF1, CSPP1, CRTC3, CES2, RPIA, STAG1, MED29, B3GALNT2, SLBP, SLC4A1AP, ZNF639, NDFIP1, ARHGAP44, SLC25A37, XPO4, SS18L1, MCUR1, GOLPH3, SAXO6, TRIM26, PLA2G4A, IFTAP, NAP1L5, GTF2A2, HEMK1, CLCC1, C17orf58, EIF3J, MCM8, EXOC6, EAF1, ZNF133, KPNA2, ALG1, USP8, ADM, UBXN2B, SLC11A2, MTHFD2, SLC3A2, ZNF142, EDEM3, SEC61B, DENND5B, FAM53C, SIT1, BZW2, DCUN1D5, TMEM150A, MPHOSPH9, ARCN1, TM9SF3, SWT1, PRXL2C, RBL1, ACKR5, CELF1, MRPL1, THUMPD1, ZNF541, TPST2, PLEKHA1, ALG14, PPP1R13L, ZNF202, ZCCHC24, ABHD3, TBC1D23, ZC3H8, CRY1, CDADC1, XPOT, ZNF280D, RNFT1, THAP1, ATP13A3, TERF1, RRP15, AHCTF1, EGLN1, C2CD5, UBR1, SPTY2D1, DOLK, SMIM13, MPHOSPH10, EDEM1, NAA35, TWF1, RNF13, HSPA5, METTL15, ZNF101, CAPN12, TRAM1, NXPE3, E2F5, KIF3B, ALG5, GPHRB, RNF166, CCNC, B4GALT4, FKTN, ZNF141, TIMM17A, DHODH, SIDT1, GBP3, RNF103, N4BP1, C6orf89, SNRK, ANKDD1A, TRAPPC6B, RTF1, KPNB1, DOCK8, CAP1, ZNF93, EPS8L2, HNRNPLL, ESF1, PDPR, GIGYF2, LINS1, USP28, PSMD12, RBM28, LARP1B, TGDS, TMEM41A, LGALS14, KHDC1, CPSF2, PHF20L1, KIAA0586, MTMR6, SELENOS, MAP3K20, SLC25A23, TSPAN1, PBRM1, GPT2, FKBP14, TOR3A, EFR3B, YRDC, KDM4A, UBE2QL1, VANGL1, SEC24A, TRIM47, WIPI1, RANBP2, UTP23, MED13L, KIF14, WDR87, TNFRSF1B, TM2D3, TLE3, GGH, ZNF836, BPNT2, ZHX1, ALG9, ANKRD39, MCM9, SLCO4A1, TRMT6, TRAK2, RPRD2, MAPKAPK2, PRG2, IFT80, TMEM41B, GABPA, UBN2, ATP2B4, AGO2, DDX55, DUS2, YIPF5, CALML4, DHFR, CEP128, FBXO6, TIA1, C1orf52, IKZF1, NAA50, MANEA, POU2AF1, E2F6, NADK2, PHC3, NDUFA5, ERGIC2, MTMR12, ZNF215, ETFDH, DUSP12, TBC1D7, CPSF6, REXO2, RCN2, GCGR, PVRIG, TEX9, ARL5A, GFPT1, SPTLC1, XRCC5, KDELR3, MCL1, MBD1, SLC16A1, LUC7L2, HIGD1A, FBXO33, NOL9, RNASEH1, SPTSSA, MATCAP1, ARL1, SLC67A2, VIRMA, FICD, UPF3A, NOTCH2, ASB1, SLC35D1, C4orf33, PGBDF, REM2, JAKMIP1, OAT, SEC16A, LDLRAP1, UGGT1, DNAJC24, RRP36, MRS2, TSPO, SEC23B, MED10, FLI1, PDIA3, PDK1, SLC39A6, CWC25, PPIE, IREB2, LEMD3, UBE2G1, SYNCRIP, ANG, PDIA5, EOGT, PUS7, SLC30A5, ZMPSTE24, SYNGR3, HNRNPR, RINT1, PRKAG2, NAAA, CD33, PPP3CC, YWHAG, TRERF1, VTI1A, RPF2, SRSF11, STC2, ZNF689, PRPF18, NARS1, UCHL5, AUH, REC8, OXSM, C6orf52, FXN, P2RX1, SLC39A14, BORCS7, CARS1, PGM3, ATMIN, LARS1, ARSG, PMM2, COX5A, ALG2, TECPR1, CBFA2T3, KBTBD3, VCP, ENTPD5, C20orf204, ZNF565, ALMS1, RNF185, UBE2B, ARHGAP1, CCDC174, PFKFB4, MED8, TXNDC15, FDXACB1, BNIP3, RHOQ, KCTD12, PRRC1, AP1S3, TMEM43, PLAGL2, IL1B, PSMD7, HEBP1, ATXN1L, SEC24D, XPA, FNDC3B, PDS5A, ADCY3, OXR1, ALAD, LMAN1, LCAT, DPY19L3, DEGS1, SLAIN1, ZNF383, HMGB1, OSBPL10, GTPBP3, CEP135, SLTM, SLC33A1, CCDC18, SEC22C, NRBF2, RBBP4, DSTN, GLIPR2, AP1G1, NOM1, PRKAR2A, ABITRAM, KDM3A, SLC26A2, RABEPK, PET117, PAPOLA, RELL1, RO60, CHDH, ZNF562, GUF1, GALK2, RARRES2, LATS1, PLPP6, IGH, ITPRIPL1, CLIP4, ALDH3A2, ZNF253, BTN3A2, GOLT1B, INSIG2, MIEF1, GIMAP8, PDCL, HYCC2, RPS6KB1, SGK1, C5orf24, DNTTIP2, VGLL4, FUBP3, SHC1, GPD1L, TMEM18, PIP4K2C, DPY19L1, ZNF655, EEF1E1, SLC25A32, SLC39A8, THEM4, ZNF587B, ITCH, SGO1, RIOK2, SLC35B1, NAA16, PTAFR, SEC63, DENND6A, SLC44A1, TSEN2, ERN1, UTP14C, SEC62, ZFAND5, ZNF502, DLAT, EMC7, ZNF784, XRN2, OGDHL, TOPBP1, ZNF398, SNX6, POLR1G, NAB1, KLF10, TMED9, ATG2B, TMEM248, MAN1A1, TTC14, H2AZ2, SMIM3, GIMAP7, SUCO, FKBP11, BLTP3B, TMEM33, YTHDF2, ATF7IP2, NOAZFP, RHBDD3, BICD2, KIAA0232, VAMP4, SIRAL1, DPH7, RTCA, PYROXD1, PPAT, METTL16, ADGRG5, OMA1, ATP6V0E1, PEX14, RAB1A, VDR, ATG5, SRP72, EIF2S1, RPL7L1, COPA, MTFR1, DHDDS, OGFOD1, SLC35B3, ELP3, CREBZF, ITFG1, CIP2A, CDC23, GORASP2, TXNDC12, TOR1AIP2, POGK, GOLM1, IBTK, GALNT11, PMPCB, RB1CC1, NTAQ1, SLC16A6, ISG20L2, STAMBPL1, MSANTD1, IL19, UBE2D2, AFG2B, RBSN, PCBD2, USP46, DERL1, DERL2, SHCBP1, SACK1D, PASK, TMEM184C, ZNF180, C1orf216, EARS2, CEP63, IFI27, SLC30A9, ZDHHC2, PPHLN1, EIF3E, LOXL3, HSP90AA1, MIA3, BCAS2, AFG2A, RGL4, ZPR1, FAR1, PPP1R15B, SCAMP1, GCLM, CENPE, BNIP1, TAF2, PIAS3, TESC, SPRING1, CDR2, RCHY1, PUM2, MDFIC, SSR1, ANGEL2, UNC50, CASD1, FAM8A1, TIGIT, ZNF37A, ZNF195, PDE12, ADAM10, RBKS, PAXBP1, SLC61A1, KRR1, RAD17, MSTO1, KNL1, CLPX, ZBTB25, PRPF40A, SLC66A3, BCAS4, BICRA, PIGL, CPNE5, MAP4K3, SPAST, KIFBP, LMBRD2, ANKRD13C, ADPRM, MAFK, PDE7A, ING5, USF3, TRAM2, RCOR3, SMARCAD1, HK2, GPR160, KLHL21, POFUT4, PTRH2, SLC31A1, KCTD9, AZIN1, MGMT, PLEKHA3, VWA8, ICE1, ERCC4, KANSL3, EEF1AKMT1, ZNF268, SEL1L, SLC35F2, SUZ12, TBCEL, GCFC2, RBM27, FAM76A, NCOR2, IL2RB, ECI2, HNRNPD, CISD2, KRABD5, RBM43, SYNRG, SLC25A16, C12orf43, TRIP11, CXXC1, PITX1, ZBTB46, MTRF1L, MMADHC, CEP89, NUS1, RHOB, AZI2, ATP2B1, SON, CPAP, NUCB2, CAV1, PNOC, KLF3, KLC2, API5, ACAA2, LDHA, USP36, NSUN4, LRRC47, SLC9B2, SLC35F5, H2BC14, TBC1D12, SYVN1, RBBP6, KPNA1, S100A13, CBLL1, CPD, METTL6, SLC16A3, EZH2, GNE, MICU2, RUFY3, ATP11B, MTMR10, PHIP, HECTD1, PRMT3, HAUS2, ADSS2, UBE2Q1, PREP, RWDD2A, GPR35, TNS3, TMT1A, KRIT1, SH2D2A, TM9SF2, PRR11, DDX46, RAD51D, PDE4A, TBL2, POLR3B, MEGF9, TMEM243, CD28, BCLAF1, PPP6C, UAP1, LMTK2, GATA3, IKZF4, CLASP2, FRAT2, CASP8, CYP20A1, MYO5A, CHRNB1, HNRNPA3, CLCN3, TMED10, ALG6, SLC30A6, DPAGT1, NUP160, TMED5, UBXN2A, HUS1, TPD52, PAFAH1B1, SMYD3, SPCS3, YME1L1, OR10H1, ARIH2, TBC1D15, STRIP1, TMEM38B, LARP4, PLA2G4C, VEGFA, MLKL, PGRMC2, NDUFAF1
Column: srep37003-s4.xlsx-PDEGs_taxane_sensitive-gene
Caption: Supplementary Information

Genes (13): CNR1, NME7, FOXP1, HSP90AA1, IL1R1, HCK, NOTCH2, EPS8, TXN, UBC, HMOX1, ELAVL1, DDX17
Column: srep37003.nxml--PDEG-Interacting_Gene
Caption: anthracycline resistant DRN (Table 1) and 13 PDEG-interacting genes from the taxane sensitive DRN (**Table 2**)  Summary of RNAi knockdown experiments on selected PDEG-interacting genes from taxane (docetaxel and paclitaxel) response network in two triple-negative breast cancer (TNBC) cell lines (BT549 and MDA-MB-231)FOXP1NME7EPS8IL1R1DDX17CNR1UBCELAVL1HMOX1HCKTXNHSP90AA1NOTCH2

Paper: PMC5107984
